Paper: PMC5591578
Source: Rummagene, which extracts columns of genes from supplementary tables. Genes are given as human symbols even where the study used another organism, and not in the table's order.

Column: v1.xml-Table_1-Cytokine
Genes (13): CCL2, CSF3, IL10, IL13, IL17A, IL2, IL3, IL4, IL5, IL6, IL9, KITLG, VEGFA
